Paper: PMC3285188
Gene lists read by software from the paper's tables and supplementary files (Rummagene). Names were converted to human gene symbols, whatever the organism studied; row order is not kept.

Column: pone.0031887.s002.xls-IF_up-Unnamed_1
Caption: (IF) and non-responding (ID) patient groups, we observed that most immune-related genes were up-regulated (**Table S1**)  Genes dysregulated by HSCT in IF group and ID group. (XLS)  Click here for additional data file
Genes (386): ACP2, ADA, ADAM15, ADAMTS5, ADAP2, ADAT3, ADGRG1, AGK, AGPAT4, AGTRAP, ALDH1A1, ALDH3B1, ANG, ANXA1, ANXA4, APLP2, APOBEC3G, ARHGAP26, ARRB1, ARSD, ASGR1, ASPHD2, ATG7, ATP2B4, ATP6V0D1, ATP6V1C1, BCAT1, BFSP1, BPNT2, C12orf75, C1QA, C1QB, C1orf21, C1orf216, CACNA2D3, CALHM2, CALHM6, CALML4, CASP1, CCL5, CCR2, CCR5, CD163, CD1D, CD244, CD300A, CD300LF, CD36, CD58, CD86, CD93, CDC42EP3, CDC7, CDCA7, CDH23, CDK10, CEBPA, CEBPD, CEP78, CES1, CFP, CGAS, CHN2, CHST11, CHST12, CIDEB, CLEC12B, CLMN, CMKLR1, CNIH4, CPD, CPM, CPNE8, CPT1A, CRTAP, CSF1R, CSF2RA, CTNND1, CTSB, CTSC, CX3CR1, CXCR6, CYBB, CYP1B1, CYRIA, CYTH4, DAPK1, DDX19A, DLG3, DNAJB6, DNAJC1, DNAJC18, DNM2, DRAM1, DST, DUSP1, DUSP6, E2F2, EHBP1L1, EIF4G3, ENPP4, EOMES, EPB41L3, ETNK1, F2R, F8, FAM20C, FANCA, FBXO6, FCER1G, FCRL3, FERRY3, FES, FGD6, FGR, FLII, FLNA, FLVCR2, FMO5, FZD1, FZD2, GAB1, GAS7, GBP4, GBP5, GDE1, GFPT1, GIMAP4, GLB1L, GLIPR1, GM2A, GOLM1, GPBAR1, GPR68, GRN, HCK, HEATR9, HGF, HLA-DMB, HLA-DPB1, HLA-DQB1, HLA-DRB4, HMOX1, HNMT, IFNLR1, IL12RB2, IL18R1, INPP5D, IRF5, ITGA4, ITGAL, ITGAX, ITGB2, ITPRIPL1, ITPRIPL2, JAK2, JAZF1, KCNE3, KCTD15, KIAA1671, KIF21A, KIR2DL1, KIR2DL2, KIR2DL3, KIR2DL4, KIR2DL5A, KIR2DS1, KIR2DS2, KIR2DS3, KIR2DS5, KIR3DL1, KIR3DL3, KIR3DS1, KLF4, KLF6, KMO, KNSTRN, KYNU, LARP4, LATS2, LDLRAD3, LGR6, LILRA1, LILRA5, LILRA6, LILRB1, LILRB2, LILRB3, LILRB4, LOXL3, LPAR1, LRP1, LRRC25, LTBR, LYAR, M6PR, MACF1, MACROH2A1, MAP3K20, MAPKAPK3, MATK, MCOLN2, MICAL2, MLC1, MOB3B, MRPS10, MS4A14, MS4A4A, MS4A6A, MS4A7, MT1E, MTMR11, MYBL1, MYCL, MYO1G, MYOF, NADK, NAGA, NBEAL2, NCEH1, NETO2, NHS, NKG7, NLK, NLN, NLRP2, NOTCH2, NPC1, NPDC1, NPFF, NRG1, ODAD3, OSCAR, P2RY2, P3H2, PALLD, PAPLN, PAPSS2, PATL2, PDZD11, PEA15, PECAM1, PGRMC1, PHF23, PICALM, PIK3AP1, PIK3R3, PIK3R5, PILRA, PLA2G7, PLAAT3, PLOD1, PLXDC2, PRF1, PRKCD, PRSS23, PSAP, PTGR3, PTPN22, PTPRM, PYHIN1, QKI, RASSF4, RBMS2, RETSAT, RGS3, RHOC, RMDN1, RNASE4, RNASE6, RPH3AL, RTN1, RUNX3, RXRA, S100A10, S1PR3, S1PR5, SAMD3, SAMD4A, SASH1, SCARB2, SCD5, SECTM1, SERAC1, SERPINA1, SH2D2A, SH3BP2, SH3TC1, SHTN1, SIDT2, SIGLEC7, SIGLEC9, SIRAL2, SIRPB1, SKAP2, SLAMF6, SLAMF7, SLAMF8, SLC11A1, SLC16A1, SLC24A4, SLC25A20, SLC2A9, SLC37A2, SLC43A3, SLC46A2, SLC6A12, SLC8A1, SLFN12, SLITRK4, SMAD1, SMAD5, SNAP23, SORT1, SOS1, SPIDR, SPN, SPON2, SPTLC2, SRD5A1, SRD5A3, SS18, SSR3, STAB1, STAT6, STIMATE, STS, STX11, SULF2, SULT1A1, SYT11, TAPBPL, TARP, TBC1D8, TBCD, TBXAS1, TCF7L2, TFEC, TGFBR3, TGM2, TK2, TLR5, TLR7, TLR8, TMEM127, TMEM144, TMEM176A, TMEM176B, TMEM63B, TNFAIP2, TNFRSF18, TNFRSF8, TNFSF13, TOGARAM2, TOR4A, TPP1, TPPP3, TRPM2, TSEN15, TSHZ3, TTC38, TTL, TTYH3, TYMP, UNC93B1, USP10, USP28, USP46, VASH1, VCAN, VDAC1, VENTX, VIM, VIT, VMO1, VSIG4, WARS1, WDFY1, WWP2, YPEL1, ZEB2, ZFHX3, ZFP57, ZNF503, ZNF697, ZNF703

Column: pone.0031887.s002.xls-IF_down-Unnamed_1
Genes (543): AAK1, ABCA5, ABCG1, ABLIM1, ACACB, ACP6, ACTN1, ACVR1C, ACVR2B, ADGRL1, ADPRM, ADTRP, AFF4, AGBL2, AHCTF1, AIG1, AKT3, ALDH8A1, ALS2CL, AMFR, AMN1, ANAPC16, ANK3, ANKH, ANKRD28, ANKRD44, AP3M2, AP5M1, APBB1, AQP3, ARHGAP5, ARMCX2, ARMCX4, ARMCX5, ARMH1, ARRDC3, ASH1L, ASXL1, ATF7IP2, ATP7A, ATXN7, BACE2, BAG2, BAG3, BBIP1, BCKDHB, BCL10, BCL11A, BCL2, BCOR, BEND5, BEX4, BIRC3, BNIP3, BROX, BTG1, BTG2, BTLA, BTNL9, C12orf42, CACHD1, CAMK4, CAMSAP2, CAPN7, CARMIL1, CBR3, CBX5, CBX7, CCDC141, CCDC50, CCDC59, CCDC66, CCDC93, CCL28, CCND3, CCNT1, CCR6, CCZ1B, CD248, CD28, CDC14A, CDC37L1, CDC42SE2, CDC50B, CDCA7L, CDK5R1, CELSR1, CENPK, CENPV, CEP41, CEP68, CFAP36, CFAP44, CFAP68, CFAP70, CHD2, CIRBP, CLN5, CMTM8, COCH, COL18A1, COL4A3, COL6A1, CPNE3, CPSF6, CREB1, CREBRF, CTPS2, CUL4B, CXCR5, CYCS, CYLD, DACT1, DBN1, DDIT4, DDX11, DDX50, DICER1, DIP2C, DMAC1, DNAJB9, DNAJC27, DPH5, DPY19L4, DSEL, DUSP16, DYNLL2, DZIP3, EBPL, EGR1, EIF1AX, EIF2AK2, EIF5, ELAPOR1, EML4, ENOSF1, EP300, EPHA4, EPHB6, EPPK1, ESYT2, ETFRF1, FAAH2, FAM161A, FAM169A, FAM216A, FAM241B, FAM3C, FBL, FBLN5, FBLN7, FBXL20, FBXO33, FDFT1, FGFR1OP2, FKBP14, FOLR1, FOXO1, FOXP1, FUBP3, FXYD7, FYB1, GAL3ST4, GCSAM, GCSH, GGA1, GGT7, GKAP1, GNB5, GOLGA4, GOPC, GOSR2, GP5, GPR155, GPR183, GPRASP2, GPX7, GRAMD1A, GRAMD1C, GRPEL2, GSPT1, GSTM3, GSTT1, H3-3B, HABP4, HAUS3, HAX1, HBS1L, HERC3, HIPK2, HIVEP1, HMGN1, HP1BP3, HPCAL4, HSF2, HSF5, HSPB1, ICE2, ID3, IFIT5, IFRD1, IFT38, IFT57, IGF1R, IKZF5, IL11RA, IL1A, IL6ST, IMMP1L, ING3, ING5, INO80D, IRS1, ITGA6, ITPKB, JMY, KBTBD2, KCNG1, KCNH8, KDM4C, KDM6B, KIF16B, KIF5C, KLF7, KLHDC1, KLHL28, KLHL34, KLHL6, KRR1, LAMP3, LAPTM4B, LDHB, LEPROTL1, LONRF3, LRIG1, LRP6, LRRC8B, LTB, MAFF, MAML2, MAP2K6, MAP9, MAST4, MASTL, MCC, MCF2L, MDH1, MED13L, MEF2A, MEGF6, MGAT4A, MICU3, MID2, MIX23, MLLT3, MLXIP, MMAB, MSI2, MTA3, MTERF4, MTHFD1, MTRF1, MYC, MYEF2, MYLIP, MYOM2, N4BP2L2, NAA16, NAP1L1, NAP1L3, NBEA, NBEAL1, NDFIP1, NET1, NME4, NOSIP, NPM3, NSFL1C, NSG1, NSMAF, NSUN6, NT5E, NUCB2, NUDT4, NUFIP1, NUP153, NXT1, OARD1, OBSCN, OCIAD2, OGA, OSBPL10, OSER1, OSM, P2RY10, PAIP2B, PALM2AKAP2, PALS1, PARP11, PATJ, PCM1, PCMTD1, PDCD4, PDE4B, PDE4DIP, PDE7A, PDK1, PEBP1, PELI1, PEX3, PEX7, PFN2, PGAP1, PHF1, PHF20L1, PHLDB3, PIK3CA, PIK3R1, PKIB, PLA2G12A, PLCL1, PLD6, PLEKHF2, PLK2, PLPP1, PMAIP1, PNISR, PNN, POGK, POU6F1, PPARD, PPP1R2, PPP1R3E, PPP6R2, PRAG1, PRKACB, PRMT2, PRPS2, PRRC2C, PRXL2A, PSIP1, PSMA3, PSMB7, PSMG4, PTP4A1, PXYLP1, RAB15, RAB3IP, RAD54B, RALGPS2, RANBP2, RAPGEF6, RBIS, RBM11, RBMXL1, RCAN3, RECK, REG4, REM2, RHOH, RHOQ, RINT1, RLIM, RLN2, RNF125, RNF138, RNF144A, RNFT2, ROBO3, RPAIN, RPL13, RPL15, RPL22, RPL27A, RPL31, RPL35A, RPUSD4, RRP15, RSBN1, RTL10, RUNX2, RYK, SALL2, SCAF11, SDK2, SEC62, SERF1A, SERTAD2, SESN1, SESN3, SETD6, SFI1, SFMBT1, SFXN1, SGTB, SH2D3A, SH3RF3, SIAH1, SLC12A6, SLC16A10, SLC22A17, SLC22A23, SLC25A37, SLC35D1, SLC38A1, SLC6A16, SLC7A6, SMAD4, SMIM11, SMIM8, SNRK, SNRPN, SNX9, SORL1, SOX8, SPAG16, SPIN3, SPRY1, SRSF11, SRSF3, ST13, STAG2, STAMBPL1, STK4, STRBP, STYX, SUN1, SUPT20H, SUSD3, SVIP, SYNJ2, SYTL3, TACC1, TAF1D, TAFA1, TAMM41, TATDN1, TBC1D1, TCEAL1, TCF4, TCP11L2, TECR, TFAM, TGIF2, THAP5, THNSL1, THUMPD1, TLE2, TMED10, TMEM131L, TMEM177, TMEM267, TMEM38B, TMEM45B, TMF1, TNFRSF10A, TNFSF8, TNPO1, TOB1, TOMM20, TOP1MT, TOPORS, TPM2, TPST1, TRA, TRAF3IP3, TRAT1, TRIM73, TRMT2B, TRPC1, TSHZ2, TSN, TSPAN18, TSTD1, TTC12, TTC39C, TTC9, TUBD1, TUBE1, TXLNG, UBALD2, UBXN7, UGCG, URGCP, USP53, USPL1, UXS1, VPS13A, WDR1, WDR19, XKR6, XPNPEP3, YEATS4, ZBTB10, ZBTB20, ZBTB21, ZBTB35, ZBTB43, ZC3HAV1, ZC4H2, ZCCHC14, ZCCHC2, ZDBF2, ZDHHC11, ZEB1, ZFAND1, ZFP62, ZNF10, ZNF101, ZNF138, ZNF14, ZNF177, ZNF207, ZNF256, ZNF274, ZNF275, ZNF329, ZNF331, ZNF382, ZNF395, ZNF397, ZNF439, ZNF44, ZNF493, ZNF507, ZNF512B, ZNF518A, ZNF518B, ZNF529, ZNF540, ZNF571, ZNF578, ZNF587, ZNF652, ZNF677, ZNF708, ZNF711, ZNF75A, ZNF789, ZNF800, ZNF814, ZNF84, ZNF844

Column: pone.0031887.s002.xls-ID_up-Unnamed_1
Genes (142): ACER3, ACRBP, ADAMTS1, ADGRD1, ADORA2B, ADPRH, ADRB1, APOOL, ARHGDIA, ARHGEF7, ARPP19, ATP1B1, BRD3OS, C5orf15, CAPN12, CARD6, CASP5, CASZ1, CCR1, CD109, CD58, CD79B, CDKN1C, CDKN2A, CHST13, CIMAP1B, CLEC4C, CLEC4D, CLEC4F, CLEC5A, CLEC7A, CMC1, CNFN, COLGALT2, COMMD10, CPED1, CTSL, CYBRD1, DOCK4, DOCK5, EBF1, EIF4B, ELMOD2, FAM43A, FAM76A, FAS, FCRLA, FN1, FOSL2, GAB1, GAS1, GEMIN6, GGACT, GLMP, GPR84, GPRIN3, GRB2, H2AC11, HLA-DQA1, HS3ST1, IGL, IL18RAP, INO80D, JAG1, JUP, KCNJ2, KLRC3, KLRF1, KNOP1, LACTB2, LGALS8, LOC389831, LY6G5C, MCTP2, MGST1, MRPL50, MTPAP, N4BP2L2, NAA40, NT5DC4, NTNG2, OGT, OSTM1, PDK4, PECAM1, PIF1, PLA2G4A, PLAUR, PLD1, POP4, PPP1R17, PRDM1, PSMC3IP, PSMD10, PSMD12, PTPRM, PTX3, RAP1GDS1, RIT1, RRAS2, RTP4, S100Z, SEC14L5, SETD9, SGMS2, SH2D1A, SH2D1B, SLCO4C1, SNTB2, SNX21, SPTBN5, SRD5A1, SRGAP2C, SUOX, SYNE1, SYNGR1, SYNGR3, TAGLN, TANK, TDRD9, THBD, TIGIT, TIRAP, TM2D1, TMEM259, TMEM273, TNFAIP6, TNFRSF18, TNNT1, USP28, USP9X, UTS2, VNN1, VPS41, WDR1, WDSUB1, YIPF6, ZBTB1, ZNF264, ZNF557, ZNF576, ZNF614

Column: pone.0031887.s002.xls-ID_down-Unnamed_1
Genes (229): ABHD18, ACTN1, AGBL3, AKAP13, AKIRIN1, AKT2, ALPK1, ANKIB1, ANKRD17, ANKRD36B, ARID4B, ARIH1, ATF3, ATF7IP2, ATM, ATP2B1, ATP8B1, ATXN1, ATXN2L, BCAS4, BCL11B, BCL2, BLOC1S6, BMPR2, CCDC91, CD44, CD47, CD5, CD69, CD83, CDO1, CELF2, CFDP1, CNST, CREBRF, CRTC3, CSNK1A1, CTNNB1, CWF19L2, CXCL8, CXCR4, DCAF8, DDHD1, DDX3Y, DDX52, DGKA, DHX36, DNAJB1, DNAJB14, DPP4, DYRK2, EHD4, EML4, EP300, ERAP2, ERC1, EREG, FBLN2, FBXL20, FBXO9, FBXW7, FEZ1, FFAR2, FHL1, FLI1, FSTL1, FYN, GALNT2, GGNBP2, GNAS, HAPLN3, HBB, HBD, HBEGF, HECTD1, HERPUD2, HKDC1, HNRNPH1, HOOK3, HSPD1, IFI44, IFI44L, IFIT3, IRAG1, JAK1, JAK2, KHDRBS1, KLF6, KMT2A, LGALS3BP, LNPEP, LRPPRC, LRRFIP1, LTBP3, LY9, MACF1, MAFF, MBNL1, MBNL2, MBP, MDM4, MDN1, MED13, MED13L, METAP2, MGA, MKLN1, MLIP, MPL, MPP7, MRPL19, MTDH, MX1, MX2, MYCBP2, N4BP2, NAMPT, NFATC3, NFKBIZ, NINL, NKTR, NMT2, OSBPL8, PAG1, PBX4, PCBP2, PCSK5, PDE7A, PDIA3, PDLIM5, PER1, PI3, PIK3C2A, PIM2, PLPBP, POLR3E, PPAT, PPP1R12A, PRKCI, PTGS2, QKI, RALGAPA2, RAP2A, RASGEF1B, RBM14, RBM25, RC3H2, RGCC, RGS1, RICTOR, RNF157, RNPC3, RPS27, RRP12, RSL1D1, RSPRY1, SAE1, SCML4, SERINC3, SETD5, SF1, SIK1, SIRPB2, SLC20A1, SLC26A2, SLC4A1, SLC7A6, SMARCC1, SNRPA1, SPATA13, SPTBN1, SREK1IP1, SRSF5, SRSF8, STAG2, STAT1, STAT2, STK17B, STK38, STMN3, STRAP, STRN3, STX17, SYK, TACC1, TAF15, TAF3, TAF9B, TASOR2, TBL1XR1, TDG, TENT2, THBS1, THEM4, TLR4, TMEM106B, TMEM123, TMEM245, TNFAIP3, TNFRSF10A, TNFRSF25, TNIP1, TRAF3IP3, TRD, TRMT13, TSHZ1, TTC3, TTN, TULP4, UBE2Z, UBXN7, USP25, USP9Y, VAPA, VPS13D, WDFY2, WDR33, WNK1, ZBTB38, ZFYVE16, ZMYM2, ZNF12, ZNF148, ZNF281, ZNF292, ZNF346, ZNF430, ZNF573, ZNF91

Column: pone.0031887.s002.xls-up_shared_in_IF_and_ID_group-Unnamed_1
Genes (86): ACTA2, ADGRG1, ADGRG5, ANKRD50, ASCL2, B3GAT1, C1QC, C1orf21, CCL4, CCL5, CCR2, CD160, CD1C, CD72, CDKN1C, CDKN2B, CEP78, CLEC12A, CLIC3, CORO2B, CST7, CTSC, CTSW, CX3CR1, CXCR3, CXCR6, DLG5, ELOVL6, ENPP5, FASLG, FGFBP2, FMNL2, FPR3, FRMD3, GBP5, GFI1, GNLY, GZMA, GZMB, GZMH, HOPX, IFNG, IL15, JAKMIP1, KCNMB1, KIR2DS4, KLRD1, KLRG1, LACC1, LAG3, LAIR2, LLGL2, ME1, MERTK, MS4A4A, MXRA7, NCAM1, PDGFD, PHLDB2, PLEKHF1, PPP2R2B, PRF1, PRICKLE1, PRR5L, PRSS23, PSMB2, PTGDR, PYHIN1, RASGEF1A, RGS9, RHOU, SH2D1B, SIGLEC16, SLAMF8, SLC1A7, SLC4A4, SMAD7, SYT11, TBX21, TCL1A, TGFBR3, TMEM51, TTC16, UTS2, XCL1, ZNF683

Column: pone.0031887.s002.xls-down_shared_in_IF_and_ID_group-Unnamed_1
Genes (243): ABLIM1, ACSL6, ACVR1C, ADNP2, AFF4, AK5, ALDH5A1, AMIGO1, ANK3, ANKRD44, ANKRD55, APBA2, AQP3, ASAP1, ATF6, AXIN2, BACH2, BBX, BCAS4, BCL11B, BEX2, BEX3, BEX5, BTG1, C12orf57, CA6, CACNA1I, CAMK4, CAND2, CBX3, CBX5, CCNI, CCR7, CD27, CD6, CDC14A, CDK6, CDR2, CENPV, CEP68, CEP70, CHD2, CHD7, CHMP7, CNKSR2, COA1, COL6A3, CSGALNACT1, CTTNBP2NL, CXCL8, CXCR4, CYLD, DCHS1, DDX18, DGKA, DICER1, DNAJC3, DOCK9, DSC1, DUSP16, ECHDC2, ECRG4, EDAR, EEIG1, EIF5, ELOVL5, ENOSF1, EPHA1, EPHX2, EPPK1, FAM171A1, FARSB, FBXL16, FCGBP, FHIT, FHL1, FOXO1, FOXP1, G0S2, GALNT12, GPA33, GPRASP1, GSTM3, HIPK1, HIVEP2, HNRNPM, HOOK1, ICOS, IFNGR1, IGF1R, IL6ST, IL7R, ITGA6, JADE2, JAM3, JMJD1C, KANK1, KATNBL1, KDM6B, KIF5C, KLF9, KLHL3, KMT2C, LAPTM4B, LCP2, LDLRAP1, LEF1, LRATD2, LRRFIP1, LRRN3, LSR, LTBP3, LYRM7, MAL, MAN1C1, MAP4K4, MAST4, MBNL1, MEST, MGAT4A, MMP28, MPZL3, MSI2, MTUS1, MYLIP, NAA25, NAMPT, NBPF10, NDUFA5, NELL2, NET1, NMT2, NOG, NR1D2, NR3C2, NRCAM, NRIP1, NT5C3B, NT5E, NUCB2, NUP58, OXNAD1, PASK, PATJ, PCBP2, PCED1B, PCNX1, PDE3B, PDE7A, PDE9A, PDK1, PELI1, PGGHG, PGM2L1, PIK3IP1, PKIA, PKN2, PLAG1, PLEKHB1, PLXDC1, PNISR, POU6F1, PPP1R2, PPP1R3E, PRKCA, PRPF38B, PRRC2C, PYROXD1, RAB18, RALGAPA2, RAPGEF6, RASGRF2, RCAN3, RETREG1, RGCC, RGMB, RICTOR, RNF103, RO60, ROBO1, RUNX2, S100B, SATB1, SCAF4, SCML1, SELENOM, SERPINE2, SH3YL1, SIRPG, SLC25A36, SLC25A37, SMG7, SNRPN, SNX9, SORL1, SPINK2, SPTBN1, STT3B, SVIP, SYNJ2, SYNRG, TAF4B, TAF9B, TBC1D4, TCEA3, TCF7, TCP11L2, TENT2, TESPA1, THEM4, TLE4, TMEM204, TMEM260, TMEM63A, TMIGD2, TNFRSF25, TOX4, TRA2A, TTBK2, TTC3, U2SURP, UBE2B, UBE2D3, USP34, USP53, VSIG1, XPO7, YLPM1, YME1L1, ZBTB20, ZFAND6, ZFC3H1, ZMAT1, ZNF101, ZNF12, ZNF24, ZNF281, ZNF331, ZNF451, ZNF493, ZNF551, ZNF638, ZSCAN18
